Gene lists read by software from the paper's tables and supplementary files (Rummagene). Names were converted to human gene symbols, whatever the organism studied; row order is not kept.

Genes (20): TXNIP SLC1A5 PSKH1 IRF2 TAB2 ANKRD12 MBNL1 INPP4B REV1 CPT1A FKBP5 PTBP3 PIP5K1C STAB2 ADPRHL1 GJA5 SLC27A3 NAV2 NME7 GRK5
Column: 41467_2022_Article_34963.nxml--Gene
Caption: Differentially methylated CpGs from the three meta-analysis models and associations from prospective analyses, CRIC study and eFORGE-TF databaseTXNIPGJA5SLC27A3NME7PAFAH2, EXTL1REV1GRHL1, KLF11LINC01800MBNL1INPP4BIRF2C5orf66ZNF346, UIMC1HBS1L, MYBTAB2FKBP5PTBP3GRK5NAV2CPT1ASTAB2ADPRHL1PSKH1ANKRD12ZNF763, ZNF433-AS1ZNF788P, ZNF625-ZNF20PIP5K1CSLC1A5PTGIS, B4GALT5

Genes (20): PSKH1 SLC1A5 SLC27A3 NME7 ZNF346 CPT1A GRK5 MBNL1 GJA5 IRF2 NAV2 TXNIP ANKRD12 PIP5K1C PTBP3 REV1 INPP4B STAB2 FKBP5 TAB2
Column: 41467_2022_34963_MOESM4_ESM.xlsx-Supplementary_Data_1-Unnamed_16
Caption: (FDR) adjusted p-values from both cohorts were combined in a sample-size weighted meta-analysis using METAL**1**  Supplementary Data 1-6

Genes (21): CPT1A ZNF346 PTBP3 REV1 NAV2 SLC27A3 IRF2 FKBP5 SLC1A5 ADPRHL1 STAB2 NME7 GJA5 MBNL1 ANKRD12 TXNIP INPP4B PSKH1 GRK5 TAB2 PIP5K1C
Column: 41467_2022_34963_MOESM4_ESM.xlsx-Supplementary_Data_2-Unnamed_1
Caption: (FDR) adjusted p-values from both cohorts were combined in a sample-size weighted meta-analysis using METAL**1**  Supplementary Data 1-6

Genes (10): TXNIP INPP4B PAFAH2 CPT1A SLC1A5 ADPRHL1 PIP5K1C FKBP5 REV1 PTBP3
Column: 41467_2022_34963_MOESM4_ESM.xlsx-Supplementary_Data_3-Unnamed_4
Caption: (FDR) adjusted p-values from both cohorts were combined in a sample-size weighted meta-analysis using METAL**1**  Supplementary Data 1-6

Genes (28): CLPSL2 LIPT1 INIP UGCG SLC25A48 ZNF69 SNX30 ARMC12 C2orf15 HSDL2 STMN1 FKBP5 CPT1A TSGA10 SUSD1 TJP3 SLC1A5 MACROH2A1 GRTP1 ZNF44 ZNF439 LYG1 PTBP3 TXNIP ZNF136 MRGPRF INPP4B ZNF844
Column: 41467_2022_34963_MOESM4_ESM.xlsx-Supplementary_Data_3-Unnamed_5
Caption: (FDR) adjusted p-values from both cohorts were combined in a sample-size weighted meta-analysis using METAL**1**  Supplementary Data 1-6

Genes (600): LRBA ITSN1 SDE2 HINT3 GARRE1 RNF32 SH3PXD2A ALG14 THBS2 MED24 CCDC166 DIP2C PFKFB2 MRPL53 RNF4 GRIN2A GUCY1B1 RCBTB2 RHBDD2 TMIGD3 RPTOR NIBAN1 C1QTNF1 VWA5B1 CMC2 HIPK3 PRKCB ARSB CTAGE1 SFTA2 ROCK2 CHD2 ANKRD54 SLC51A DNAI2 DNMT3A CCKAR NR1H4 SEMA3F CAMK2D PHKG2 LPAR5 G3BP1 TFAP2B PPP1R3B ZBTB44 SUPT20H COL7A1 CANX PALLD IRAK3 NADK CLEC4M IRF8 HLA-F MRPS7 SH2D3C SPAG17 DNAI7 WRNIP1 HDAC9 TMEM278 PLPPR3 SETBP1 FMOD GDF7 TSPO2 TRAF2 MDM4 STXBP6 AP2S1 NPTX1 CSK NCKAP5 CCDC57 SWT1 EFR3A NAA16 TNS1 ZNF362 VPS13D TRPC4AP SPMIP4 LAPTM5 ATG5 MAD1L1 TGOLN2 GLI2 YARS1 AMOTL1 RBM42 UBE2J2 VPREB1 RUNX3 SREBF2 ZNF680 JAZF1 EDIL3 BTLA FAM163B SLC34A3 RUMY2 TECPR2 NOCT TNRC6C TCF3 ARL6IP6 TVP23C-CDRT4 PRKCE ZNF763 CWF19L1 CD247 HMG20A PRKACB RIPOR2 AGO2 PDCD1 NUP188 SLC5A1 ZNF391 PITX2 ADGRV1 STAT5A BICRA DYNC2I1 ARRDC2 SPIDR NDRG1 SEPTIN9 NT5C BSN UBAC2 RNF168 GRM4 PDE6A LDLRAD4 RWDD4 KIAA1671 HDAC4 DNAH10 CLMP RNF175 TRIM29 PLEKHA5 IL23A SLC16A3 HADH KANK2 PTH DNAAF5 EFNB2 FGF8 PPP3CB PDILT POU6F2 OTX1 HYAL1 SRPK1 PEX14 ADCY9 NDUFS6 TMEM88 BLZF1 ONECUT2 MAP1S LBH ARHGEF10L EXD1 TMEM234 STAG3 NSMCE4A INPPL1 NACC2 MAPK8IP3 TMEM217 POMT1 TLE3 USP34 GUCY2D ST7 RBBP5 DCN ANXA6 FAM110C CDS2 TRAP1 GRAMD4 CHD6 ITGB2 KIN OSBPL7 SEC61B NPC1 CCND2 MTFR1L TMEM218 SPIRE1 ADGRG1 NUP155 DCPS EPHB4 TMEM109 ZNF20 ENTPD7 FAM149B1 KLHL22 RECK ACAD8 CCS TBX19 EVL MAP3K5 CACNA1C LCK ANXA5 AP4E1 ARID5B MTMR4 SEL1L3 DAND5 DOK2 CCL1 PGAM5 TRABD CMSS1 GOLGA8F MSL2 LZTFL1 MTA3 TIMP2 PCSK9 HMGB1 SASH1 DAB2IP PTPRCAP DYNC1I2 CERS6 ALKAL2 PHYHIPL PGPEP1 NEMF TUBGCP3 ST18 CCNA1 BABAM2 CIBAR2 RYBP UBLCP1 SMIM15 ANLN ETAA1 PDPR VANGL1 ASXL2 IL5RA DNTT POLR3A PAK6 CAVIN2 HECA PTHLH SETD2 DTWD2 TAF4B SYDE1 GNG7 PFN2 PCBP4 GMDS ADAP1 MEGF6 PITPNM2 ZNF335 PAX2 MAP7 PDE8B KLF12 ATP2C2 S100A5 PRPSAP2 CLEC16A VPS35 ATP2A2 RNF10 LIME1 RNF222 RAB33B RNF43 TPST1 ARHGEF10 NFATC1 COPG1 CDC50B CST7 CTNND2 SRSF6 KRT78 DENND10 STXBP5 TNIP3 BRD1 CRB2 BNC1 SGCA IQCN SPOCD1 GPR176 TMEM266 SSBP3 FAIM GRIA4 FAH HAPLN2 LMTK2 MYO1D MYB MTURN HSD11B1 SLC17A9 POLE POLR2H CUEDC1 STAT6 SCUBE1 MYO1C DCTN2 OGFRL1 LDLRAD1 MS4A1 SLC16A7 ADCY2 GDAP2 HSP90AA1 EVX1 FGGY DHX16 TRIM67 NEBL PPP1R18 CEP97 BRD7 GMNN CRB1 USP38 PLCG1 OTOP1 ADAMTS1 TIPE1 CD40 ZBTB2 DKK3 CD5 SLA2 TMEM9 DSTN MOB3B FZR1 ZNF433 GNA13 PALD1 FSIP1 UTS2 TC2N ESD CPLX2 MPRIP TBC1D14 AP2A2 SLC5A4 DLEU7 NKX6-2 RASGEF1C TNFSF12 TWF2 POTED PSMD8 EXOC2 DENND2D TDRD3 CAMTA1 INHBE NINJ2 CDK6 DERA CNTN3 TSG101 CPNE4 ITPKB MYO9B INSIG1 SNCB HM13 PRMT9 PTPN14 PTPN18 SLC22A15 UPF1 KIF17 H2AC25 FDX1 PPT2 POR PSMB8 ADAMTS14 NCK2 RORA PTPN7 ARPC1B RBFOX3 CYTH1 LRRC57 SMAD7 CORO7-PAM16 AOC2 ACSF2 VPS37C FEV CYS1 RAPGEF1 YEATS2 PARN ZHX2 CDH2 ITGAL MTHFD1L SLC35B3 SPATS2 PLAU PGS1 PBX1 UNKL PHYHIP SVBP AFG1L COL19A1 MACF1 LRRC8D MAGI3 UAP1 LACC1 VPS37B TRIM24 TAOK3 JADE1 ZNF710 EML2 UACA ZNF146 TBC1D22A TBC1D1 TNFAIP8 ZNF384 ARMC8 SATB1 FRA10AC1 TEAD1 CAMSAP1 SSBP4 TNS3 GFI1 PSCA LUC7L CFAP92 INA AHCYL2 FGD3 SLC7A1 TRPS1 KCNMB2 SART1 NEGR1 CTSG TRNP1 HIPK4 GPR171 ST3GAL2 ALG5 PTPRO FBXL17 FSD1L MAN1C1 RALY C12orf60 UPK2 TEFM BATF MAPK13 LIPC PIK3CG CEP72 DTX3 KRIT1 SYT2 PKHD1L1 PRRT3 ZNF823 EMB INPP4A FLYWCH1 ATP11A GAL EPS15L1 FGF9 AAMDC THEMIS RD3L ST6GAL1 ZDHHC3 RBMS1 AUTS2 CLIP1 CAP1 PCDH9 CRISPLD2 PIWIL2 SPRED2 LRRC58 FAM114A2 ANKLE1 SASS6 SLC2A13 GTF3C3 UPF3A GABRR2 TBC1D10A TAP1 ZNF843 POU3F1 SNTG2 NFIX H2AC11 VCAN NOC2L BCAP29 RSPH1 SIT1 SCML4 NDUFA11 RPE65 LRP6 WDR88 ZFAT UTRN PIP5K1C RUNX1 ATP9A CCDC33 NFIB LGALS12 PROM1 MTA2 UBA2 ANKRD60 CBX8 SDC2 ZFP64 TFR2 PIM1 C1RL SOD2 FOXK1 ARHGAP22 STC2 GALK1 CR2 AKNA TENM4 MS4A3 PLD3 NFATC2 KCNJ10 WDR37 TRIM62 RP1L1 TUBB IGFL2 EIF4G3 PAK5 PLEKHH3 PARM1 TPP2 ZC3HC1 TMEM123 USP12 RPS27L CTIF DTNBP1 CCDC102B CUTA LY9 SPPL3 OGA MPC2 ASB7 CYB561 FAM53B ZFP36L1 TSNARE1 LRRC72 WASHC5
Column: 41467_2022_34963_MOESM4_ESM.xlsx-Supplementary_Data_4-Unnamed_3
Caption: (FDR) adjusted p-values from both cohorts were combined in a sample-size weighted meta-analysis using METAL**1**  Supplementary Data 1-6

Genes (23): NCAM2 PTBP3 NME7 POLK STAB2 SLC30A7 SGCE PIP5K1B FKBP5 MYO1E BMAL1 ANGPT1 NEBL SOD1 TRAK2 DISC1 REV1 ZNRF1 GK5 LATS2 LMNB1 CRADD ATP8A2
Column: 41467_2022_34963_MOESM4_ESM.xlsx-Supplementary_Data_5-Unnamed_2
Caption: (FDR) adjusted p-values from both cohorts were combined in a sample-size weighted meta-analysis using METAL**1**  Supplementary Data 1-6

Genes (19): GRK5 SLC1A5 STAB2 GJA5 NME7 MBNL1 INPP4B TXNIP REV1 NAV2 PSKH1 ANKRD12 PIP5K1C SLC27A3 CPT1A PTBP3 TAB2 FKBP5 IRF2
Column: 41467_2022_34963_MOESM4_ESM.xlsx-Supplementary_Data_6-Unnamed_2
Caption: (FDR) adjusted p-values from both cohorts were combined in a sample-size weighted meta-analysis using METAL**1**  Supplementary Data 1-6

Paper: PMC9780337
